Paper: PMC9087222
Gene lists read by software from the paper's tables and supplementary files (Rummagene). Names were converted to human gene symbols, whatever the organism studied; row order is not kept.

Column: sj-docx-4-evb-10.1177_11769343221095862.docx-0-GeneName
Caption: sj-docx-4-evb-10.1177_11769343221095862 – Supplemental material for Identification of Phosphorylated Proteins Regulated by SDF2L1 in Nasopharyngeal Carcinoma Cells  Click here for additional data file
Genes (251): BICD2, MAP4, CNOT12, PYGO2, TMPO, HTATSF1, PIK3C2A, EPS8L2, SYMPK, HERC1, KIFC1, MYBBP1A, WDR44, NOL8, LATS1, ACIN1, PRKAR1A, MATR3, AAK1, MIDEAS, INCENP, POP1, CDK18, TTC7A, MARK2, DLGAP4, AKAP1, JAZF1, EGFL7, OCIAD1, THOC1, MTCL1, ABCF1, RANBP2, PDS5B, CHAMP1, TGOLN2, TPR, HDGF, NDRG2, LSM12, TP53BP1, PHF8, LMNA, RBM7, ITPR3, TAF2, CAVIN1, ASAP1, PHLDB2, VASH2, ATXN2, HJURP, SIRT1, RPL14, EXOSC9, RRP9, SEC16A, HNRNPA1, GORASP2, ITPR1, SAR1A, TBC1D1, NUCLEOLIN, GLYR1, TCOF1, FAM53C, EEF1D, ZNF687, LEO1, TNIK, CEP192, DHX16, ARHGAP35, PRRC2A, TONSL, NIBAN2, SRRM1, ERCC6L, PARVA, ANAPC1, PSME4, BOD1L1, STMN1, CBX5, SF3B2, PELP1, AKAP12, CSPP1, LMO7, NHSL3, GAPVD1, CTDP1, SUB1, PABPN1, RSRC2, KIF4A, PBXIP1, FOXJ3, HSP90AA1, HSPB1, C2CD5, TRA2B, TCF20, PCM1, NUP210, EPS8L3, RPTOR, ICE1, CCNYL1, VDAC1, SMN1, EPB41, EPN1, YAP1, RING1, CARHSP1, MCM2, KIAA1671, CCDC6, MTUS1, RPL12, SPEN, MYCBP2, UBR5, WIZ, MSH6, MPRIP, MTA1, CDC42EP4, TPI1, NDRG1, BUB1B, EPB41L1, SMARCAD1, MAP7D1, SVIL, USP42, DSN1, ADAR, LCP1, ATAD2, CSTF3, MKI67, BRD2, MAP1B, NKTR, ITGB4, CSDE1, DCAF6, BCLAF1, TMX2, HSF1, UTP14A, ZFAND5, EPB42, KRT18, USP10, TRIM24, SYNRG, FLNB, CLASRP, FLII, PPIL4, DDX21, TJP1, ZC3H13, THOC2, EZH2, RB1CC1, EIF4G3, ZC3HAV1, H1-5, PML, SFSWAP, SRSF5, NELFE, SNX17, SUPT6H, IRF2BP2, CC2D1A, NEDD4, ADD3, GTSE1, GATAD2A, NOC2L, THRAP3, SGPP1, SYCP2, CDK12, SRSF2, PLEC, TAGLN2, NUP153, SAFB, PGK1, TRA2A, SRSF3, SRSF11, NCOR1, IFI16, SF3B1, UBAC1, DDX20, LARP1, EIF4A3, MDC1, EIF4G1, SET, THOC5, DUSP9, SRRM2, ACLY, MIEF1, DSP, CLK3, TJP3, ANLN, RIF1, FCHO2, BCL9L, INF2, RIMS2, SRPK2, IWS1, MAP2K2, LIMCH1, BRAP, ZNF326, AHNAK2, XPO4, TJP2, RBM14, SRSF7, TPX2, FLNA, TMX1, DEK, YTHDC1, PRKAR2B, BPTF, RBBP6, RPL4, SLK, NSFL1C, AHNAK, ADAM9, PCYT1A, MISP, LARP4, SACK1H
